Paper: PMC8349655
Source: Rummagene, which extracts columns of genes from supplementary tables. Genes are given as human symbols even where the study used another organism, and not in the table's order.

Column: CPR-54-e13097-s001.docx-2-Primer
Caption: effects. DNA oligonucleotides carrying the target sequences were constructed by adding PAM sequences (Table **S1**)  Table S1‐3  Click here for additional data file
Genes (9): ACTB CDK4 DDB1 KDM8 NANOG POU5F1 SMAD7 SOX17 SOX2
